Paper: PMC9753687
Source: Rummagene, which extracts columns of genes from supplementary tables. Genes are given as human symbols even where the study used another organism, and not in the table's order.

Column: fonc-12-1035188.nxml--Gene_Symbol
Caption: to pathogenic mechanisms. The most often citrullinated matrisome protein was fibrinogen alpha chain (FGA; **Table 2**)  Most frequently citrullinated matrisome proteinsFGAF2CTSGFN1POSTNKNG1FGBITIH4VTNHSPG2PLGA2MAMBPANXA6COL6A3ELANEITIH2VWA3B
Genes (18): ANXA6, VWA3B, FN1, KNG1, F2, COL6A3, CTSG, VTN, FGB, ITIH4, A2M, FGA, ELANE, AMBP, HSPG2, PLG, POSTN, ITIH2
